Paper: PMC6236263
Gene lists read by software from the paper's tables and supplementary files (Rummagene). Names were converted to human gene symbols, whatever the organism studied; row order is not kept.

Column: mmr-18-06-4940.nxml--Gene
Caption: serine/threonine kinase (BUB1), cyclin A2 (CCNA2), centromere protein E and kinesin family member 2C (**Table II**)  Core identified differentially expressed genes and their corresponding degreesCDK1CDC20CCNB1CCNB2MAD2L1AURKBBUB1CCNA2CENPEKIF2C
Genes (10): CDC20, CCNB2, CCNB1, KIF2C, CCNA2, CENPE, MAD2L1, AURKB, CDK1, BUB1
